Paper: PMC3429121
Source: Rummagene, which extracts columns of genes from supplementary tables. Genes are given as human symbols even where the study used another organism, and not in the table's order.

Column: v1.xml-Table_1-Gene
Genes (9): ADK ADSS2 APRT ASL ASPH GDA GMPR GMPS HPRT1
